Gene lists read by software from the paper's tables and supplementary files (Rummagene). Names were converted to human gene symbols, whatever the organism studied; row order is not kept.

Genes (40): CDKN2AIP, RPA2, TUBB4B, G3BP1, RPS3, HSP90AB1, HSP90AA1, DDX6, SERBP1, ACTB, RCAN1, TRIM21, TUBB, RPA1, TMPO, PKM, YLPM1, TUBA4A, DDX1, RCAN3, ILF3, EWSR1, HNRNPK, YBX1, HSPD1, REST, PPM1B, PPP3CB, EIF4B, DHX9, CAPRIN1, SCYL2, ATP5F1A, PPP3R1, MCM3, DDX5, RBM10, RTCB, NUCLEOLIN, SERPINB4
Column: oncotarget-07-45715-s002.docx-0-Unnamed_0
Caption: chromatography (Figure 1C). Mass spectrometry analysis identified 139 protein-partners of PPP3CA* (Figure 1D and **Supplementary Table S1**)

Genes (48): FLNA, SERPINB4, CAPRIN1, STK38, RTCB, DHX9, MCM3, RPA2, EWSR1, PPP3CB, NUCLEOLIN, SCYL2, REST, EIF4B, PPM1B, YLPM1, TUBB4B, RPS3, HSP90AB1, HNRNPU, GSK3B, DDX5, TUBB, TRIM21, ACTB, RCAN1, HSP90AA1, HNRNPK, YBX1, PRDX1, DDX6, RBM10, PPP3R1, ATP5F1A, NPM1, DDX1, G3BP1, HSPD1, RPA1, CDKN2AIP, TMPO, KIF11, ILF3, SERBP1, RCAN3, PKM, TUBA4A, PRMT5
Column: oncotarget-07-45715-s002.docx-0-Unnamed_6; oncotarget-07-45715-s002.docx-0-Unnamed_8
Caption: chromatography (Figure 1C). Mass spectrometry analysis identified 139 protein-partners of PPP3CA* (Figure 1D and **Supplementary Table S1**)

Genes (44): CABIN1, SYNCRIP, DDX17, RPS2, PPP3CA, MCM5, TSLIG3B, TCP1, SPATA33, SNRNP70, G3BP2, RACK1, MCM6, LSM14A, CIRBP, RPS17, SPINDOC, PCBP2, RB1, HNRNPD, TGM3, RPS16, CPT1A, ALYREF, PSIP1, MYH9, HNRNPA2B1, HSPB1, LGALS7, ACTBL2, SLC25A5, RPS4X, ILF2, LMNB1, THRAP3, ARG1, YBX3, EEF1A2, KCTD17, EIF2S2, TGM1, RPS14, RPL9, HNRNPA3
Column: oncotarget-07-45715-s002.docx-1-Interacting_Partner
Caption: chromatography (Figure 1C). Mass spectrometry analysis identified 139 protein-partners of PPP3CA* (Figure 1D and **Supplementary Table S1**)

Genes (48): HSPB1, EIF2S2, ARG1, FUS, RPS16, KHSRP, RPL9, LMNB1, RPS2, G3BP2, SYNCRIP, TSLIG3B, RBBP4, SLC25A5, THRAP3, YBX3, LGALS7, LSM14A, CIRBP, ACTBL2, RPS17, SPINDOC, ALYREF, RB1, KCTD17, CPT1A, ILF2, TGM1, RPS4X, EEF1A2, TCP1, HNRNPD, RPS14, DDX17, MCM5, PSIP1, SNRNP70, MCM6, PPP3CA, PCBP2, HSPA8, HNRNPA3, HNRNPA2B1, SPATA33, TGM3, CABIN1, RACK1, MYH9
Column: oncotarget-07-45715-s002.docx-1-geneSymbol_new
Caption: chromatography (Figure 1C). Mass spectrometry analysis identified 139 protein-partners of PPP3CA* (Figure 1D and **Supplementary Table S1**)

Genes (47): CABIN1, HNRNPD, TGM3, SYNCRIP, LMNB1, LGALS7, TSLIG3B, HNRNPA2B1, ARG1, ACTBL2, DDX17, RB1, EEF1A2, RPS2, SPINDOC, EIF2S2, G3BP2, KCTD17, RPL9, SLC25A5, HSPB1, PPP3CA, ALYREF, RBBP4, LSM14A, RPS14, CIRBP, ILF2, TCP1, RACK1, SNRNP70, THRAP3, MCM5, PSIP1, FUS, HNRNPA3, YBX3, MYH9, TGM1, RPS4X, PCBP2, MCM6, SPATA33, KHSRP, RPS16, HSPA8, CPT1A
Column: oncotarget-07-45715-s002.docx-1-Ensemble_Id
Caption: chromatography (Figure 1C). Mass spectrometry analysis identified 139 protein-partners of PPP3CA* (Figure 1D and **Supplementary Table S1**)

Genes (38): CCT2, MTHFD1, MCM4, VIM, MOGS, YWHAE, WDR77, RPN1, YWHAQ, EIF3A, PPM1A, CFL1, KIFC1, LARS1, BCLAF1, SLAIN2, PFKFB3, KDM1A, GSDMA, RPS3A, TUBA1C, UBC, TUFM, CAD, CTSD, DEK, IQGAP1, RPS9, CAT, LRRC59, SERPINB12, HNRNPR, FERMT3, KCTD5, DOCK4, DYNC1H1, RPL23, CLNS1A
Column: oncotarget-07-45715-s002.docx-2-Unnamed_0
Caption: chromatography (Figure 1C). Mass spectrometry analysis identified 139 protein-partners of PPP3CA* (Figure 1D and **Supplementary Table S1**)

Genes (41): BCLAF1, CAD, KCTD5, DNAJA2, MCM4, EIF3A, LRRC59, HNRNPR, GSDMA, RPL23, CFL1, DEK, DYNC1H1, RPN1, CAT, PPM1A, YWHAQ, CLNS1A, SLAIN2, TUFM, FERMT3, IQGAP1, RPS9, YWHAE, WDR77, VIM, UBC, TUBA1C, KDM1A, RPS3A, MTHFD1, BCL11B, CCT2, LARS1, KIFC1, SERPINB12, DOCK4, PFKFB3, MOGS, IFI16, CTSD
Column: oncotarget-07-45715-s002.docx-2-Unnamed_6; oncotarget-07-45715-s002.docx-2-Unnamed_8
Caption: chromatography (Figure 1C). Mass spectrometry analysis identified 139 protein-partners of PPP3CA* (Figure 1D and **Supplementary Table S1**)

Paper: PMC5216755
